Paper: PMC8639672
Source: Rummagene, which extracts columns of genes from supplementary tables. Genes are given as human symbols even where the study used another organism, and not in the table's order.

Column: NIHMS1723308-supplement-Supplementary_Table_3.xlsx-Sheet1-Unnamed_1
Caption: BAFF showed a decline with increased cGvHD duration (p=0.015) (Figure 1, Supplementary Figure 2, **Supplementary Table 3**)
Genes (5): CXCL9 CXCL10 CCL2 TNFSF13B IL6
